Paper: PMC5384360
Source: Rummagene, which extracts columns of genes from supplementary tables. Genes are given as human symbols even where the study used another organism, and not in the table's order.

Column: CMM-15-193.nxml--Unnamed_0; CMM-15-193.nxml--Unnamed_1
Caption: **1**  NEW IUPHAR nomenclature for glutamate ionotropic receptor subunits [http://www.iuphar-db.org/LGICNomenclature.jsp]HumanGRIN1GRIN2AGRIN2BGRIN2CGRIN2DGRIN3AGRIN3BGRIA1GRIA2GRIA3GRIA4
Genes (11): GRIA4, GRIN2C, GRIA1, GRIA3, GRIN2D, GRIN1, GRIN2B, GRIN2A, GRIA2, GRIN3B, GRIN3A
